Paper: PMC9913201
Gene lists read by software from the paper's tables and supplementary files (Rummagene). Names were converted to human gene symbols, whatever the organism studied; row order is not kept.

Column: animals-13-00503.nxml--Genes_Accession
Genes (5): GPX1, HMOX1, CAT, NQO1, SOD1
